Paper: PMC12661044 (part 6 of 12)
Gene lists read by software from the paper's tables and supplementary files (Rummagene). Names were converted to human gene symbols, whatever the organism studied; row order is not kept.

Column: 41598_2025_23435_MOESM9_ESM.xlsx-GDSC_TCGA_CYTOi_EM_Doc-Gene_Symbol
Genes (824): ADA ADAM9 ESRP2 MSN OCIAD2 CYBRD1 S100A10 OSBPL1A BCAT1 MICALL2 MTARC2 CD59 KRT15 GALNT11 THAP10 GPX7 RNASEH2B PKP2 GRAP P2RX5 ENC1 MND1 ID2 VPREB1 C1R PTGR1 SELENOW PIK3CG FERMT3 S100P RGS16 CTSB NCKAP1 AHR SYTL2 CD74 WIPF1 POPDC3 MMP10 SHTN1 TCEAL1 CNKSR3 LAMB3 EPS8 TNFAIP3 TCF3 CD69 RASEF CD83 LAMA3 KHDRBS3 SLC16A3 COL3A1 TUBB2A SELL C1RL FAT2 GDF15 RAB11FIP5 MGST1 VIM KDELR3 PRKAG2 GNAI1 STC2 CELSR1 LDAF1 MPZL2 HLA-DRA GAS2L3 BAG3 MYLK ATP1B1 SPINT1 PAPSS2 TMEM51 ACTN1 SPP1 TMEM131L ATF5 NFKBIZ RHPN2 GPR87 AVPI1 PMP22 TENT5A KCNJ15 PKP3 LCN2 ARHGEF10 DTX1 CD55 LCK SLA RAG1 ASPH MS4A1 S100A2 AEBP1 TAGLN NNMT SIX4 GLCCI1 WWTR1 CD72 RBM47 NFIB SDC4 PLS3 MYO6 FOXF2 COL5A1 CTSV CDH1 PROSER2 MS4A3 EFEMP1 ADRB2 PCDH9 QPRT TMBIM1 ULBP2 GPNMB P4HA2 CD151 CLDN7 BACE2 PON2 RHBDL2 PIM2 CTNNA1 SERPINB6 PTPRF INPP1 KRT6A EPPK1 KLF5 TCEAL4 DDR1 BACH2 AGRN GJB5 HVCN1 RAB31 TGFBI BIN2 IL13RA1 AP1M2 S100A8 OPTN WLS FNDC3B LCP2 TCF4 MISP RPS4Y1 S100A16 LEF1 KRT80 RHOH SIT1 MYB BEX2 SRPX SEMA3A POU2AF1 SPATS2L CRAT NCF4 THBS2 VAV1 FOXQ1 CHST2 EGFR TRIM2 HDGFL3 DKK3 PRNP KRT19 TMEM40 HAPLN1 FZD6 HLA-DPB1 ARHGAP23 SLFN11 ZNF101 TCEAL9 TJP1 PYGL CD52 LLGL2 RND3 MIMS2 KLHL6 CSTA ANXA4 WWC1 ARHGAP30 RAB25 MT2A TLCD1 ZEB1 LGMN YBX3 SERINC2 KRT7 TIMP1 MBOAT2 CD38 LTBR COL11A1 DSE SVIL SH3PXD2B TIMP3 RIMS3 MID1 HSPA1A RASAL3 IGFBP3 TNFAIP8 LACTB2 LARP6 TCIM DCK TES RGS20 TOM1L1 EAF2 PRSS23 IER3 KRT17 TRAF3IP3 IFI16 SLPI EPCAM PTHLH RNF130 CAST PDLIM1 ARHGAP19 TIMP2 BTK MYO1G FAP CDA MGLL TSPO HOOK1 HTRA1 PRKCB GSN MDK ITGAL CYB5A SP110 DDX60 IGFBP6 WDFY4 ME1 APP GLIPR1 TNFSF10 PLPP3 AKNA CEBPD CAP2 SHROOM3 GPR160 TNFRSF12A ASRGL1 MUC20 ARHGDIB LMNA PAM LYL1 TSPAN8 BAMBI DNAJC12 PDGFA LGALS1 GALNT18 LTB DOCK10 OASL TGIF1 PLPP2 INHBA ENAH CD53 SEC11C BLNK CNN3 AHNAK MYL9 BCAR3 ADORA2B EFNA1 PPM1H FST BLM RASGRP2 CTSH UPP1 IFIT1 NME3 RAB33A PIR EVI2B TPD52L1 PDLIM4 SPINT2 GLMP SERPINB5 S100A13 LOX RGS18 EMB PMEPA1 LSR HSPA2 TEAD4 PIK3AP1 MMP13 PHLDB2 MARCKS IGLL1 STAP1 NLRP11 CBR1 COXFA4L3 CTSL CD3D HLA-DPA1 AKR1C2 FOXL2 EXT1 FUCA2 S100A6 DSG3 CASP1 ADGRA2 CKAP4 CTTN CXCL2 COL8A1 RAB32 ATP8B1 GOLM1 RAI14 RUNX3 NEURL1B PTPRC RAB34 PLAT ARHGAP32 EPHA2 CYFIP1 GPRC5A MMP14 TAF4B RAB13 COL7A1 SFN DOCK8 LCP1 ADIRF CNTRL JUN PLBD1 ALOX5AP CRYAB NQO2 ITPRIPL2 ANK3 PXDN RGS13 STAP2 F3 VPREB3 MB CD48 ITGA2 SOWAHC COL17A1 ANXA10 SH2D4A SCG2 SLC67A1 PLAAT4 CAV1 EGR1 SQSTM1 LGALS3 TCEAL3 HTATIP2 NREP NIBAN3 LST1 TUSC3 BMP4 INHBB YAP1 ZNF83 CDH13 SLC44A3 MT1E SLC27A2 LY75 GAL C3 NRROS SAMSN1 SUSD3 TNFRSF21 ALDH1A3 FOXC1 COL4A1 KIF15 MLF1 DLK2 SELENOM GCHFR GBP3 BEX3 CYFIP2 CD70 SPOCK1 STARD10 HLA-DMA CST7 TASL MECOM FBXO32 EMP1 C1S DUSP23 MAP4K1 PPIC SERPINE2 S100A11 MEST DHRS3 PLEK KRT14 BLVRA LTBP2 DAPP1 IFITM2 CCDC80 AGR2 DSP NIBAN2 PLK2 BCL2A1 E2F2 CFH TCL1B IL1B NLRC3 DHX32 RASSF2 ESRP1 ACAP1 C19orf33 LYPD6B LAMC2 TBC1D10C MOCOS TPBG BNC1 PLAUR PMAIP1 ERRFI1 CD9 FAM20C TESC ALDH3A2 EVL FAT1 IRF8 THBS1 HLA-DQA1 NMU MYOF RTL8A FLNB TBC1D8 PARVA STEAP1 PLSCR1 PPARG SDC1 RCSD1 SGCE ITGB2 PSMB8 ARMH1 TSPAN1 FERMT1 GPR65 CAMK2N1 TAF5 MGST3 RFTN1 FN1 LAMC1 CAMSAP2 FHL2 LUM FKBP10 JAKMIP2 LIMCH1 GTF2IRD1 CLDN1 ZHX2 SACS AREG SYCP2 FOS NTN4 TRIP6 PAWR BLK NRIP1 MMP7 EML6 TBC1D2 CYTIP LAIR1 ITGA4 AIM2 CTSZ DUSP5 TESPA1 TSPYL5 ARHGEF5 DKK1 FLI1 JCHAIN TEX19 SNX7 BLVRB LGALS3BP IL1A SACK1H TM4SF1 SELENOP ARHGAP15 PSMB9 APBB1IP CALD1 TACSTD2 IKZF1 ANXA1 SERPINB3 GCSAM CHI3L2 CTSS SRXN1 RNF128 PCBD1 CD276 P2RY10 NR2F2 CLECL1 TUBB6 DUSP4 BMAL2 OAF LAT2 HEBP1 HES1 CLEC2D VEGFC RAB39B APOBEC3G EMP2 ADGRA3 ZNF22 OVOL2 LAPTM4B EDN1 GIMAP2 POGLUT3 CLIC3 PRR15 YES1 EFEMP2 ST6GALNAC2 RAG2 CEP15 TNC GNG12 PXDC1 PHLDA2 GAS6 RHOBTB3 TIFA AKR1C1 COL18A1 CDH3 GPRC5C SOX9 COL1A2 ASAP2 IL18 ARHGAP29 SULF2 MATN2 CAV2 SVIP CCND1 ELF3 LMO2 PLOD2 RGS1 CD79B S1PR5 CTBP2 SPR GYPC S100A9 BASP1 TSPAN6 GPX8 AJUBA SNX9 MAP1B PALLD SYK LPXN NQO1 SCEL SPRY2 MYO1C CDC42EP3 MFNG IFITM1 CELF2 KRTCAP3 FRMD6 PERP ANGPT1 KRT8 PRRG1 CCN1 ST6GAL1 LY6K IGF2BP2 ICA1 ITGB1 AIF1 KRT13 ICAM2 AMIGO2 TSPAN13 LRP11 HCST CYP24A1 CCR7 TNFRSF17 FTH1 ITM2A IRAG2 DSC3 CTDSPL KCNK1 PVRIG TNNT1 SERPINE1 KRT6B LDHB SCARB2 LAMB2 NPDC1 PRXL2C RHOC SMARCA1 LITAF FCRLA AK4 ARHGAP45 CFL2 SERPINH1 PPP1R26 RUBCNL HOXD10 SERPINB2 LIMA1 TENM2 PIMREG HSPA1B GNA11 FSTL1 SNAI2 KRT18 COL4A5 CAPN2 CST6 SRPX2 JUP NCKAP1L TMC4 PLEKHA1 NID2 KLF4 TIPE2 DCBLD2 ACTA2 DEF6 RTL8C CRABP2 SASH3 CTSG CDS1 DSG2 COL5A2 SRGN MYO1B UACA CLDN4 SGK1 PLCG2 SLCO1B3 GLI3 RIPOR2 NECTIN2 VRK1 TMEM45A ATP9A PTGFRN VPS37B DOCK11 ANXA2 ADM ODC1 ITGB5 ZCCHC7 IFI27 CYBA HCLS1 HES4 CXCL8 BAIAP2L1 IFITM3 NUPR1 PTPN22 TCL1A RAC2 AXL VSNL1 FOSL1 SPARC FGFBP1 S100A7 ALDH1A1 SEPTIN6 SEPTIN1 RAB17 CDCP1 GMFG NT5E AHNAK2 COL4A2 IRF6 GTSF1 CD79A SH2D3C TRIM22 SLAIN1 CDCA7 DOCK2 PLOD1 NEXN HLA-DMB EBF1 CMTM4 PTPRK CORO1A CXCR4 RAB38 PROCR CD44 CCN2 RHOD CBFA2T3 PRXL2A FILIP1L FERMT2 LY86 RRAS MMP1 MAP7 CXCL1 BEX1 GALNT3 CST3 ANXA3 EVI2A PRSS57 KRT5 GPR18 GPX2 LAPTM5 CAPG CDC25A PLEK2 ID1 SSBP2 PHLDA1 GSDME RIN2 GULP1 COL1A1 PRKCZ CFAP251 GATA6 KCTD3 S100A14 ITGA6 FYN PLAU GBP1

Column: 41598_2025_23435_MOESM9_ESM.xlsx-GDSC_TCGA_CYTOi_EC_Doc-Gene_Symbol
Genes (833): BEX2 PPARG VSNL1 DTX1 GNAI1 RTL8C ACTA2 CKAP4 APBB1IP KRT15 RBM47 BAMBI ATP9A AREG WLS EFEMP2 SPARC FOXQ1 JAKMIP2 SPATS2L EFNA1 S100A7 HES4 MAP4K1 PAM RRAS S1PR5 LACTB2 DSP PRXL2C RHOH TCL1B PLK2 ARHGAP23 PLOD1 NMU CXCL8 FZD6 ULBP2 CST3 LAPTM4B CAP2 CLIC3 LAPTM5 NREP MGST1 PLPP3 PRSS23 ID2 COL4A5 RHBDL2 PTGFRN S100A6 STARD10 CD70 MS4A3 LSR IL1B NRROS CLDN4 DSC3 LGMN LITAF CD69 FAT2 ITGAL RNF130 THAP10 DLK2 CTSL ADM NECTIN2 NCKAP1 CYB5A COL5A2 RAB39B PRXL2A SUSD3 RIMS3 SPRY2 PLAAT4 HLA-DMB AP1M2 CXCL1 GPX7 KLF4 SH3PXD2B LEF1 PLAU KRT6B ACTN1 SYCP2 IKZF1 CLDN7 CD52 CAMSAP2 TNNT1 CD53 CD151 FERMT1 CD74 GAS2L3 ASAP2 LY86 RASSF2 SERPINB5 ARHGDIB TLCD1 PSMB9 COL3A1 KRT7 TJP1 TRIP6 PTPRK TACSTD2 NLRC3 COL5A1 TMEM40 DHRS3 S100A2 RFTN1 SHROOM3 CNKSR3 ACAP1 RAB34 TGIF1 PLAT LCK HLA-DMA KRT17 HOOK1 BLVRA PTGR1 TNFSF10 RND3 ANGPT1 BLK MYO6 HTRA1 MYO1C CLDN1 P2RY8 SRPX2 TUBB2A GPRC5A CD83 EAF2 FBXO32 IRF8 COL4A1 CTNNA1 GNA11 NRIP1 SDC4 CDH3 GAL GPX2 P2RX5 SLC16A3 FSTL1 PTPRC LTB ALDH1A1 SCARB2 RTL8A OASL LAMB3 ALOX5AP FGFBP1 CDH1 LLGL2 CDC25A SRXN1 COL11A1 PARVA LMO2 MGST3 TRIM22 TUBB6 DSG3 TSTD1 PPM1H NR2F2 GULP1 RNF128 ODC1 CAPN2 C19orf33 S100A10 PKP3 CNN3 GPX8 EPPK1 PIK3CG TMEM45A ITGB2 GALNT3 RAB13 GOLM1 ARHGEF10 KRT18 KHDRBS3 SACK1H CHI3L2 SMARCA1 CASP1 TIMP1 BCL2A1 LTBR VPREB1 CST6 SNAI2 ANXA1 SFN PDLIM1 MGLL MOCOS GPR87 TCEAL9 CD79A PYGL PCBD1 CEBPD RGS16 ANXA4 C1S MPZL2 NME3 KDELR3 GALNT18 BAIAP2L1 MDK SMAGP PIM2 GMFG SH2D3C HES1 PSMB8 PLSCR1 RCSD1 HLA-DRA PRKAG2 TES EGR1 DUSP4 PMAIP1 GLCCI1 LDAF1 YAP1 PRKCZ LAMC1 PIK3AP1 RPS4Y1 PTHLH SEMA3A SLC67A1 PHLDA2 ZEB1 RGS1 TNFRSF17 ZNF83 SERPINE2 EFEMP1 ITGA4 DCK SELENOW S100A16 FNDC3B OSBPL1A RUBCNL ITGA6 LGALS1 GTF2IRD1 EPS8 CBFA2T3 TENT5A PAPSS2 MEST FTH1 RUNX3 AJUBA PKP2 COL1A2 ADA ADGRA3 TUSC3 RAI14 AGR2 ASRGL1 MS4A1 RAB11FIP5 FAP HEBP1 RASGRP2 PVRIG NEURL1B FAT1 LST1 MYLK ARHGAP30 ALDH1A3 ADORA2B CCN1 TMEM51 CD44 IFITM1 SOWAHC PRRG1 GAS6 ITPRIPL2 SELL EMP1 CMTM4 ANXA10 SLA FUCA2 CHST2 NID2 ID1 RGS13 RHOD JCHAIN TEX19 TCEAL3 EML6 WDFY4 TBC1D2 PLOD2 HSPA1B SACS STEAP1 SAMSN1 PTPN22 RHOBTB3 GPR18 LAMB2 TRAF3IP3 TMC4 NTN4 EVI2B CEP15 IFITM2 BIN2 SLC44A3 CD79B NT5E NQO2 TEAD4 CD55 IL18 MARCKS SLC27A2 TCF4 PLEK2 ITM2A PRNP ARHGAP32 PLEKHA1 KRT8 TCF3 AHR FRMD6 ESRP1 CLEC2D CELF2 RHOC CD3D AVPI1 RASAL3 PMP22 SLFN11 AXL SIT1 PTPRCAP CAST SP110 TSPAN8 ARHGAP15 IGFBP3 FILIP1L ADGRA2 ELF3 JUN FOXC1 SERPINE1 MYO1B SLPI BEX3 GCSAM SERPINH1 AMIGO2 FOXD1 TM4SF1 IFITM3 EVI2A PHLDB2 BTK CFH SAA1 CDA IGFBP6 GBP1 ASPH BACH2 GBP3 DHX32 TCEAL4 TBC1D8 MAL2 BCAR3 THBS1 MMP10 S100A9 SERINC2 PROCR RGS18 MTARC2 CAMK2N1 YES1 MUC20 ZNF101 EDN1 CYTIP EMB LAIR1 BMP4 MISP PXDN CXCR4 GJB5 ARMH1 KCNJ15 PXDC1 DOCK11 BEX1 TNFRSF21 IFI27 CCND1 JUP RAB38 WWC1 TAF5 OAF FERMT3 PAWR TAGLN LIMA1 AKR1C1 PRSS57 SCEL NIBAN2 BLM TPD52L1 CDS1 YBX3 CYP24A1 DDR1 COL1A1 TSPO KLHL6 IGF2BP2 TSPAN6 PLAUR NFKBIZ THBS2 LCP2 LRP11 LAMA3 COL4A2 CTSZ SGCE ANK3 ITGB1 RAG2 IFFO2 FCRLA TASL KRTCAP3 MMP7 LAMC2 KCTD3 CAV1 SDC1 SH2D4A BCAT1 ICA1 CYBRD1 SNX9 PLPP2 KRT14 TIMP2 DAPP1 GSDME INHBB CD72 HTATIP2 SGK1 KRT6A SRPX ST6GAL1 FHL2 MAP7 TRIM2 MMP1 PLBD1 LOX IFI16 NPDC1 TOM1L1 CTSG COXFA4L3 LY75 SPOCK1 GSN CBR1 KRT5 FYN VPREB3 SVIL CXCL2 ARHGAP19 POGLUT3 CCR7 KRT19 LGALS3 VIM PLCG2 PDGFA DDX60 EMP2 TGFBI SERPINB2 SSBP2 MBOAT2 INPP1 CCDC80 TNFAIP3 RAB33A LARP6 FOSL1 ZHX2 LY6K PALLD GLMP TPBG WIPF1 PHLDA1 IFIT1 CDCP1 MIMS2 PLEK P4HA2 DUSP5 PCDH9 ADIRF ST6GALNAC2 P2RY10 CTTN SPINT2 KRT80 CD59 HLA-DPB1 ENC1 SPR NFIB C1RL NNMT APOBEC3G AHNAK2 NLRP11 CD48 SLCO1B3 S100A11 EBF1 BACE2 SULF2 AK4 VEGFC CRAT AIM2 TCL1A RIN2 CLECL1 ATP1B1 OPTN TESC CALD1 COL7A1 MB ANXA2 ZCCHC7 STAP1 SCG2 CYBA IRF6 RAB32 ANXA3 ITGB5 LTBP2 SLAIN1 LMNA PPP1R26 LIMCH1 PERP KLF5 FLI1 TCEAL1 ATF5 GNG12 CCN2 RNASEH2B KRT13 MECOM LAT2 SERPINB6 F3 CAV2 NQO1 SNX7 CD276 BAG3 LDHB APP RASEF DOCK10 AEBP1 FOS MYOF DUSP23 COL8A1 TCIM MND1 PLS3 TMBIM1 CFL2 LYL1 NEXN DSE KIF15 SOX9 COL17A1 AGRN ESRP2 EPHA2 MICALL2 IER3 EXT1 BLVRB BNC1 TAF4B NUPR1 MT1E AHNAK VAV1 CTSB HCST CYFIP1 TENM2 CTDSPL CDH13 GRAP ATP8B1 MAP1B FN1 SERPINB3 MMP13 MYO1G HCLS1 DCBLD2 GPR160 CDCA7 GPR65 CRABP2 ARHGEF5 TUSC1 PRR15 VRK1 POU2AF1 TMEM131L MT2A TIPE2 E2F2 MATN2 ERRFI1 RGS20 TSPAN1 INHBA SQSTM1 NCF4 LGALS3BP MSN VPS37B PRKCB HSPA1A MYB SHTN1 MID1 AKNA POPDC3 C3 MFNG CTSV TBC1D10C S100A13 AIF1 LUM BMAL2 EVL IL1A DKK1 STC2 CTSS TIFA AKR1C2 SYK SVIP RIPOR2 COL18A1 GYPC NIBAN3 GCHFR DOCK2 SELENOP CD9 GDF15 PROSER2 LYPD6B S100A14 CORO1A FERMT2 RAB17 CTSH CYFIP2 HLA-DPA1 HSBP1L1 IER5L CFAP251 SPINT1 TSPYL5 TUBA1A HSPA2 PIR CAPG BASP1 RAG1 CRYAB SASH3 PPIC UPP1 UACA MLF1 CTBP2 S100P WWTR1 OCIAD2 S100A8 GALNT11 ENAH LCP1 C1R MMP14 GTSF1 SPP1 GPNMB DKK3 ADAM9 LPXN RAB31 GLIPR1 FOXL2 PDLIM4 RAC2 CELSR1 HAPLN1 TNFRSF12A SYTL2 SRGN TIMP3 ICAM2 PTPRF NCKAP1L CD38 QPRT EGFR STAP2 MYL9 FAM20C FST PMEPA1 TNC IRAG2 PIMREG IL13RA1 CST7 GLI3 IGLL1 DNAJC12 GPRC5C TNFAIP8 ZNF22 SEC11C GATA6 ARHGAP29 TESPA1 FKBP10 HOXD10 DEF6 SIX4 CSTA HLA-DQA1 FLNB KCNK1 RHPN2 OVOL2 LCN2 FOXF2 ME1 GIMAP2 DOCK8 DSG2 CDC42EP3 ITGA2 PON2 EPCAM HVCN1 TSPAN13 CNTRL RAB25 ALDH3A2 BLNK ARHGAP45 IGFBP7 ADRB2

Column: 41598_2025_23435_MOESM9_ESM.xlsx-GDSC_TCGA_DNA_REPi_EM_Cis-Gene_Symbol; 41598_2025_23435_MOESM9_ESM.xlsx-GDSC_TCGA_DNA_REPi_EM_Gem-Gene_Symbol
Genes (835): DLC1 AXL TNFRSF21 KLF5 SLPI JAKMIP2 ZNF711 BEX4 STARD10 STAP1 GULP1 IFIT1 EDN1 UPP1 CYFIP1 GNG12 AKR1C2 CD3D SYK PLK2 CTSL POU3F2 ASPHD1 KDELR3 TNF FBXO43 HS3ST4 EPSTI1 LDOC1 FOSL1 BAMBI TSC22D1 FOS HSPA1A DDR1 SLC43A1 CBFA2T3 HTRA1 HOXD13 AGR2 SYTL2 APP WWTR1 CST3 MAP7 LUM CTTN CDKN2A NR0B1 GALNT3 ANXA4 ZNF462 CASP1 NMU DYNLT3 LAPTM5 SERPINB1 PLCG2 TPBG IRF4 PRXL2A ANXA1 LGMN MCOLN2 ARID3A MT2A DNTT LRP11 TNFAIP3 ITGA2 PERP BLVRA SASH3 BAIAP2L1 HEBP1 LGALS3BP VAV1 GMFG SPATS2L RND3 LAT2 ARHGAP45 ADAMTS1 EFNA5 CLIP4 WDFY4 ATP8B1 GPR65 ARL4C MYBL1 CAMK2N1 HTATIP2 RHOC CMTM4 SPOCK1 UGCG RAB31 TCEAL1 GPC2 PTGR1 CHI3L2 TSPAN8 ADM COL4A2 INHBB GDF15 TCIM CCL3 HMGN5 PLPP2 SOX9 SLC38A5 COL4A5 KRT19 TPM1 DDX3Y CD70 IFTAP SVIL ALOX5AP CD52 SH2D4A ABCC3 ITGB1 LIMA1 MEST HES1 DCBLD2 NCKAP1 EVI2A AHNAK GIPC1 AASS MNDA DSP HLA-DMA DHRS3 GPX7 STAT5A SEPTIN6 LAIR1 SUSD3 LTB TNNT1 LARP6 CDC42BPB ATP8B4 CTDSPL TOM1L1 TEAD4 AKAP12 MS4A1 CORO7 DTX4 PTGFRN FRMD6 ARHGEF10 PXDC1 SERPINB6 NLRC3 NRROS PNPLA3 QPCT PIK3CG CAV2 SPP1 NR2F2 GLCCI1 BCL11B SRGN RNF128 SERTAD4 MAGED1 CD48 MYO1B POU2AF1 NFIB NLRC5 CDH1 WWC2 SLA PAPSS2 RGS13 HCLS1 RAB32 LAMA3 IRF8 AIM2 BEND5 GLB1L2 PPP3CC GRP CXCR4 MITF FERMT2 FSTL1 UGT3A2 PLCL2 S100A13 RHOD TNFRSF12A CLIC3 PROSER2 ICAM2 ACTN1 WWC1 S100A2 CARD8 FHL2 ITPR1 TCEAL4 ITM2A THAP10 NREP GCSAM TNFSF13B MYO1C AKR1C1 NECTIN3 CD79A NINJ2 NUP210 MET MFNG S100A11 BST2 CD55 TIMP1 S100P APBB1IP PRKAG2 ALDH5A1 MOB3A NUPR1 ELF1 VEGFC TIPE2 KRT81 FOXQ1 TIFA CRIM1 CLDN1 TUBB2A CELF2 ST8SIA4 HPDL FOXC1 ARMH1 CLDN7 CTSG IL13RA1 ST6GAL1 CORO1A TMSB15A RTL8C TGFB1I1 LGALS3 B3GALNT1 PPP1R26 TASL HACD1 CEP15 SNX9 SNX7 AGRN DHX32 PON2 CCN1 PLLP TNC IGFBP6 STAP2 PDGFC SPR CTHRC1 TSPAN4 HYI CNKSR3 AHNAK2 BLVRB NCF4 IL18 HOOK1 TANC1 IL2RB LEF1 GTF2IRD1 MND1 PPIC VPREB3 NIBAN2 EVI2B RNASE2 RIN2 MYLK PTPRM CCND2 PTN VASN TACC2 RBM11 MYOF SULF2 CCDC80 DUSP23 TAF4B RABGAP1L LMO2 YAP1 PDGFA TMEM98 PRKCZ NECTIN2 POPDC3 LCN2 LY75 CD38 THBS1 CSF2RB PXDN AFAP1 CCND1 HES4 GNG11 MFAP4 BMP4 CD69 PINK1 GPX8 GTSF1 MGLL IL21R GPR183 KLK1 CLECL1 IGLL1 IFI27 LSR SFN FNDC3B HLA-DQA1 RTL8A CXCL1 SNAI2 MYO6 CPE HSPA1B SRXN1 CD86 CYTL1 SPN PTPN6 MAP1B SH2D3C HSPB8 GNA11 CRIP2 GOLM1 XYLT1 FKBP10 FUCA2 RASGRP2 ARHGAP30 BATF APOBEC3B PTK2 MOCOS S100A4 CD9 CEBPD PTPRK LPXN AMER2 TNFRSF11B NUDT11 MYO1G MGST2 RFTN1 CXCL2 TPST1 TM6SF1 TUBB2B CCN2 ME1 BTK LY86 PALLD PTPRF EXT1 CLDN4 KCNK1 RHOH LTBR FAM114A1 KRT7 COL18A1 TUBB6 TSPAN13 SAMSN1 LST1 ENC1 SATB1 RAI14 C3 PMEPA1 SH3D19 CTSV PLAU CYBA NQO1 CCDC28B CST6 RILPL2 ITGA6 DSG2 MLPH TENM2 LYL1 CD74 STEAP1 CKAP4 TCL1A SCML1 C1S DAPP1 TGFBI SIT1 CDCP1 C1R IFITM3 ARHGAP4 SGK1 RUNX3 TWF1 TRAF3IP3 PTPN7 MGMT STK26 MAP4K1 BACE2 GALNT11 ADGRA3 SERPINH1 N4BP2L1 TBC1D10C SCG2 KRT18 RHOBTB3 ZNF22 HLA-DPB1 CNN3 TACSTD2 MEF2C DOCK2 SPINT2 LAPTM4B FES PDP1 MLLT11 SIX4 BLK ID1 ITGA4 FN1 RBM38 NRN1 PHLDA1 PHLDB2 PAWR SHTN1 CD79B GPR18 IFI16 VAMP8 CSK EPHA2 MEX3A EMP1 CFL2 EFNA1 SLAIN1 PLPP3 RBFOX2 AIF1 COL1A2 CYSLTR1 MYO1F SPARC MECOM IQGAP2 JUN ADA CAP2 GYPC IRAG2 TMEM51 SEMA3C AREG PAG1 GRAMD2B HSPA2 CCR7 ATP1B1 IFITM2 ADORA2B BAG3 FLNC MATN2 VIM AVPI1 MBOAT2 FAT1 RASAL3 TBC1D2 TGIF1 P2RY10 RASEF KLF4 PRRG1 GAS2L3 SERPINE1 ITGAL FERMT3 SDC2 BCAR3 PCDH9 WIPI1 S100A6 ESRP1 PLAT DUSP2 FZD6 FLI1 FBXO32 SACK1H TRIM2 CTSB ITGB2 DOCK10 FLT3 TFAP2B LAMC1 HLA-DRA ST6GALNAC2 PYGL CLEC2D GAS1 ELF3 OSBPL1A CAV1 JUP PLEKHA1 ANXA6 ACAP1 SLC16A4 EPCAM PRSS23 TLE1 CD300A SELENOW IKZF1 TCF4 APOBEC3G ESRP2 TMBIM1 ALDH1A1 ITGB5 SPRY2 MIMS2 TUSC3 FAM20C S100A16 LYZ SRPX BLNK VPREB1 DSTN RAG1 SDC4 CAPN2 PPM1H WIPF1 ARHGAP15 ASAP2 LOX DENND2D FGFBP1 TSPAN1 METRN IGFLR1 KRT8 BIN2 P2RX5 COL8A1 NCF2 LIMCH1 ATF5 COL3A1 SDC1 GSN FTH1 ZNF671 RNASEH2B SRPX2 ID4 LYN AEBP1 DAB2 RBM47 NCKAP1L RASSF2 PHLDA2 AHR SGCE AJUBA SLC43A3 ALDH1A3 PIR RAB25 BDNF TCEAL3 RPS4Y1 CAMSAP2 PTPN22 CYFIP2 FAM241B ITPRIPL2 LMNA DUSP4 ATP9A CRYAB KRTCAP3 MID1 PLBD1 SERINC2 CD276 EMP2 RGS1 AP1M2 PLEK ENAH TUBB3 PDLIM1 ANXA2 NPY SOWAHC EGR1 MLF1 POGLUT3 NLGN4X PVRIG DOCK11 E2F2 STEAP2 LCP2 TESC RAB11FIP5 LAMB1 GPRC5C CYTIP NAV2 PPARG NNMT NRIP1 EBF1 LOXL1 C16orf54 GNG7 LAMB2 IGFBP2 MTCL1 EAF2 CHST11 SHROOM3 UACA CXCL8 BATF3 MARCKS S100A14 ADIRF FARP1 ANXA3 ARMCX2 PLEKHO1 TFPI PIK3AP1 TSPAN6 RCSD1 SLC17A9 CTSS NELL2 COXFA4L3 TNFAIP8 TMC4 HCST INHBE RAB17 SMARCA1 CALD1 KLHL6 SSBP2 TMEM131L PARVA BAHCC1 RRAS PROCR PSMB9 S100A10 PAM PLEK2 SELENOM CD59 HLA-DQB1 TMEM47 PREX1 JCHAIN CTNNA1 PTPRC EMB YES1 EPS8 PMP22 RGS20 KRT80 MGST1 BLM ANKRD1 CD44 BEX3 AMIGO2 ID2 TIMP3 PDE7A CD151 MYB GPRC5A SH3PXD2B TLCD1 TCEAL9 TSPAN33 TM4SF1 TRIP6 IGF2BP2 PXK TPD52L1 NPDC1 OAT GIMAP2 GAS6 CDH2 WLS NT5E CDH3 PIMREG DKK1 ST14 PRKCB TJP1 GPX2 RAB39B CST7 RGS16 IFI6 GSTA4 NTN4 FNBP1 PIM2 KRT15 ARHGAP29 TRIM22 IGFBP3 RAB13 CTSZ DOCK8 FAM117A ASPH CTBP2 LAMC2 RUBCNL CKB FJX1 ARHGDIB PLOD2 RAB34 ADGRL2 TMEM45A SQOR DEF6 ANXA5 IFI30 RAB33A CNTRL MANBAL P3H4 ADAM9 TESPA1 F3 SCARB2 MICALL2 RAC2 LCP1 PCBD1 COL4A1 LRRC8C C19orf33 HVCN1 CENPV P4HA2 ERRFI1 CDS1 PRKD1 TNFRSF17 HLA-DPA1 FMNL2 CD53 HDGFL3 EFEMP1 MDK RHPN2 AKNA SERPINE2 TIMP2 BCL2A1 GNAI1 ICA1 ACSL5 BCL9L SEMA3A PNMA8A PLS3 SERPINB5 ARHGEF5 SLFN11 GATA6 IER3

Column: 41598_2025_23435_MOESM9_ESM.xlsx-GDSC_TCGA_DNA_REPi_EM_Dox-Gene_Symbol
Genes (831): BLK CFL2 OSBPL1A TRAF3IP3 MYB EPHA2 TLE1 AREG STAP1 GPX2 IFITM2 PIK3AP1 LIMCH1 XYLT1 BTK NCKAP1 ZNF22 DENND2D ID2 IFI27 TM6SF1 HSPA1B TSPAN8 ATP8B4 MATN2 CLDN4 EXT1 IRAG2 LARP6 BST2 GAS6 HYI AHNAK HACD1 PHLDA1 PXDC1 ANXA3 SUSD3 KRT81 RTL8C FHL2 ADIRF AEBP1 TNFRSF12A CHI3L2 POPDC3 ASAP2 PROCR PAWR RUBCNL HTRA1 PTPRK TSPAN4 TPM1 ADGRL2 CCN1 DSTN AKNA GLB1L2 LGMN PON2 PLOD2 IL21R TNC NLRC5 ATF5 PAPSS2 PRKD1 FAM20C CD300A RTL8A PLCL2 CDH1 CXCL1 CCND1 ATP8B1 SDC1 TBC1D2 CLDN7 EMP2 HDGFL3 CTTN LMNA N4BP2L1 PIM2 SIT1 BAMBI YES1 MFAP4 LY75 STAP2 FERMT3 STK26 RRAS RHOH PDGFA EPS8 ITGA4 CYTL1 MEF2C KRTCAP3 CLIC3 RAB25 UGCG PTGFRN ITGB5 CCDC80 P3H4 MGMT CTSG SPR THAP10 CAMK2N1 SPINT2 CDCP1 PLEK C1S PERP ST8SIA4 RAC2 RAB39B ASPHD1 C16orf54 SH3D19 NREP CDH3 IFIT1 COL8A1 PPIC CRIM1 GNAI1 CD86 CHST11 FGFBP1 PTPRF MND1 UPP1 FOXC1 ACAP1 ATP1B1 TRIM22 LY86 P2RX5 PTPN6 ALDH1A3 NAV2 ICA1 ZNF671 ALDH5A1 CD52 UGT3A2 SMARCA1 BEX3 CSF2RB MDK DHX32 GATA6 ESRP1 PAM ARMCX2 ERRFI1 CELF2 PPARG SERPINB1 STAT5A EPSTI1 EDN1 ELF3 MOB3A GCSAM ITPR1 TRIM2 HLA-DPA1 MAP4K1 SRPX2 AP1M2 MICALL2 KRT18 COL4A5 DAPP1 AASS CCDC28B ENC1 ADGRA3 SOX9 RAB13 MET MITF PLEK2 RND3 PAG1 INHBE TPD52L1 GPR65 CST7 WWC2 SACK1H THBS1 HSPA2 TJP1 DOCK11 IGF2BP2 RGS13 S100A16 CKAP4 GAS2L3 S100A6 TNFAIP3 GOLM1 S100A4 ZNF711 SHROOM3 AGR2 CDC42BPB SERTAD4 KLF5 ADAM9 PRSS23 TNFRSF17 LYL1 SLC43A1 PTK2 PIMREG IGFBP3 SCML1 HES4 RAG1 SDC2 BMP4 IQGAP2 ITGA6 PLPP2 FAT1 YAP1 WIPI1 HEBP1 QPCT SGK1 FRMD6 CCND2 AHR ITGB2 MEX3A SPATS2L MS4A1 RASEF COL18A1 FSTL1 AXL POU2AF1 HLA-DQB1 ICAM2 LTB MID1 PCBD1 SNX9 SLC16A4 EMP1 SERPINB5 SVIL BEX4 CASP1 CAV2 BLVRB CORO7 CORO1A IFI6 SRPX TIMP1 PLAT ANXA5 LEF1 PTGR1 TNFRSF21 DOCK8 ARL4C S100A13 ARHGEF10 PDE7A SERINC2 ATP9A NCF2 RHPN2 EFEMP1 RAB17 PLK2 ESRP2 DEF6 BATF3 TPST1 KRT80 RBM47 GIPC1 PDGFC SLPI BEND5 PRKCZ TNF PSMB9 TGIF1 COL3A1 NUP210 BIN2 EAF2 VAV1 TMEM98 CD79A C19orf33 SYK SH3PXD2B FTH1 TUBB2B GALNT11 PRKCB CBFA2T3 TPBG SCG2 TNFRSF11B TRIP6 EVI2B HLA-DQA1 EFNA1 APOBEC3B IFTAP KLHL6 MIMS2 PLPP3 APP GNG7 SERPINH1 ID1 MYO1C HVCN1 RFTN1 FLI1 IGFBP6 MLLT11 CDH2 SCARB2 CXCR4 ADM HOXD13 HMGN5 CLDN1 BAG3 BLVRA TSC22D1 IKZF1 WLS CD55 FLT3 SRGN SERPINE1 FAM241B PDLIM1 P4HA2 FMNL2 TIMP2 NT5E CXCL2 DDX3Y GPX7 VPREB1 PYGL BAHCC1 PNMA8A BDNF GPRC5C SNAI2 BATF C1R TGFBI CTBP2 NIBAN2 ME1 B3GALNT1 POU3F2 KLK1 ELF1 MYLK WDFY4 IER3 BACE2 ST6GALNAC2 TCIM ITM2A CD3D ASPH FBXO32 ZNF462 IGFLR1 GDF15 TCEAL3 ARHGEF5 ANKRD1 KRT8 CAP2 ARMH1 PTPRM ARHGDIB SEMA3A CTSZ DYNLT3 CTDSPL DLC1 SH2D3C SLC43A3 LGALS3 AKAP12 TMEM131L PREX1 ITGB1 KDELR3 CDKN2A AJUBA GPRC5A OAT PLAU HCST PPP3CC LDOC1 FAM117A NRN1 ADORA2B APBB1IP RGS20 SEMA3C DKK1 MGST2 CDS1 TESPA1 PCDH9 CCR7 TWF1 VASN PTN GTSF1 VIM LYN EVI2A CRYAB IL13RA1 PROSER2 ARHGAP4 MAP7 ACTN1 ITGA2 IFI30 MAGED1 KRT7 MOCOS PXDN FOSL1 LCP1 CLEC2D FAM114A1 PLEKHO1 CPE SELENOM TMEM47 PMP22 SYTL2 PLEKHA1 SAMSN1 JAKMIP2 RCSD1 RILPL2 ANXA1 FNBP1 SULF2 IL18 CAMSAP2 DCBLD2 GULP1 LCN2 NR0B1 GLCCI1 LAPTM4B BCL9L SIX4 LAT2 EBF1 LAMC2 HSPA1A TACSTD2 MARCKS CALD1 DUSP23 CRIP2 FKBP10 COL1A2 GRAMD2B GSN STEAP1 TEAD4 TNFAIP8 RHOBTB3 TLCD1 ID4 AMER2 CXCL8 NPDC1 CAV1 CYSLTR1 S100A11 FOXQ1 COXFA4L3 PLCG2 POGLUT3 HCLS1 CTHRC1 PMEPA1 PHLDA2 CMTM4 HES1 RAB11FIP5 TGFB1I1 ENAH JCHAIN AIF1 CLECL1 RAB32 SELENOW PLBD1 SFN MYOF CYFIP2 AKR1C1 E2F2 SHTN1 RHOC ACSL5 NLGN4X RASGRP2 PIK3CG PRRG1 COL4A1 GRP PALLD AFAP1 CD44 GALNT3 GNG12 SLAIN1 JUN CTSB MBOAT2 DDR1 MCOLN2 FLNC INHBB TCEAL9 TOM1L1 MYBL1 AIM2 ARID3A PTPN22 VEGFC WIPF1 ANXA6 PPM1H ARHGAP29 LIMA1 CD59 NCF4 SPARC RGS16 NR2F2 RASAL3 RBFOX2 FES LAIR1 PIR CNTRL SATB1 LRP11 AVPI1 TCEAL1 SQOR DSG2 LOXL1 PHLDB2 UACA TCEAL4 RUNX3 CD38 ST6GAL1 BCL2A1 SERPINB6 RABGAP1L TBC1D10C MANBAL HTATIP2 ANXA2 RASSF2 GAS1 HPDL BCL11B NFIB RIN2 GSTA4 CNN3 RNASEH2B KLF4 CENPV LCP2 TUBB2A IL2RB ST14 TUBB6 IRF4 S100A10 MLPH LSR MYO1G JUP STARD10 TMC4 SDC4 TFPI TACC2 TASL MGLL GNA11 S100A2 FN1 AHNAK2 RAI14 ADA MT2A CARD8 MYO1F PDP1 HOOK1 ARHGAP30 LPXN PXK S100A14 TUSC3 SASH3 SLA HS3ST4 APOBEC3G PVRIG PPP1R26 FARP1 ARHGAP45 EMB DNTT TSPAN1 SRXN1 DOCK10 CEP15 NMU LUM RBM11 DTX4 MNDA HLA-DPB1 DAB2 TFAP2B PNPLA3 SH2D4A KCNK1 TMEM45A TCF4 LAMC1 CD276 TNFSF13B CD53 RGS1 NECTIN3 F3 SOWAHC FNDC3B CD48 CYFIP1 GMFG NQO1 MYO6 CD79B GPR183 CCN2 S100P ALDH1A1 SLFN11 CTNNA1 NRROS CD151 PINK1 CTSV PARVA C3 IGLL1 MEST LAMB2 LAMA3 TIPE2 RAB33A TUBB3 CSK BCAR3 RHOD LMO2 METRN EFNA5 SLC38A5 PRKAG2 NRIP1 PTPRC BAIAP2L1 PTPN7 CCL3 WWC1 FJX1 KRT19 CD69 HLA-DMA SLC17A9 FZD6 LAMB1 ABCC3 SERPINE2 BLM MFNG DHRS3 CYBA VAMP8 TNNT1 SPOCK1 SEPTIN6 ITGAL EPCAM IFI16 TENM2 CAPN2 CLIP4 ADAMTS1 TMEM51 LGALS3BP DUSP2 NUDT11 MLF1 STEAP2 TMBIM1 TMSB15A CD9 FBXO43 NTN4 P2RY10 CD74 TSPAN6 DSP SSBP2 MECOM SGCE AGRN CD70 GIMAP2 FERMT2 HLA-DRA RNASE2 IGFBP2 GTF2IRD1 NELL2 DUSP4 LTBR CTSL NNMT VPREB3 NUPR1 PRXL2A RAB31 COL4A2 TSPAN13 LAPTM5 MYO1B WWTR1 SPP1 ARHGAP15 NLRC3 ITPRIPL2 ANXA4 FUCA2 CTSS MAP1B DOCK2 AKR1C2 BLNK NPY TCL1A CST3 RBM38 TESC LRRC8C NINJ2 ALOX5AP TANC1 IFITM3 IRF8 GPC2 MGST1 TIMP3 AMIGO2 HSPB8 MTCL1 TM4SF1 SPN GYPC LOX SNX7 TIFA EGR1 GPR18 SPRY2 PLS3 CYTIP FOS PLLP CNKSR3 RAB34 CST6 GPX8 NCKAP1L TSPAN33 TAF4B KRT15 LYZ RNF128 RPS4Y1 NECTIN2

Column: 41598_2025_23435_MOESM9_ESM.xlsx-GDSC_TCGA_DNA_REPi_EM_5-FU-Gene_Symbol
Genes (823): SEMA3A GSN LSR WLS LRP11 B3GALNT1 CLIP4 RTL8C ITGA6 EXT1 FGFBP1 PPP3CC APOBEC3G LARP6 TSPAN13 TUSC3 AJUBA PYGL BAIAP2L1 FARP1 PTPN22 ITGA2 ZNF671 ITPRIPL2 PRKD1 NAV2 AMIGO2 STAP2 UGT3A2 COL18A1 CLDN4 TCIM MOCOS IER3 SPINT2 INHBB BATF3 PAG1 SGK1 GPC2 TRAF3IP3 RGS13 CD52 CLECL1 AHNAK2 ST6GAL1 CARD8 HVCN1 PAPSS2 SVIL DNTT HLA-DRA ARHGEF10 CENPV RAG1 PIK3AP1 MCOLN2 CKB GLB1L2 MFNG RAB34 BIN2 NPDC1 LYN CCND1 PCBD1 CTSZ LRRC8C PTPN6 LUM RND3 GAS2L3 CXCR4 ITM2A PTPRF S100A11 SNAI2 INHBE DUSP2 GPRC5A RBFOX2 SERPINB6 BST2 CTTN ADAMTS1 HLA-DPA1 MFAP4 FRMD6 KRT8 BEX3 MGMT RAB32 ARHGEF5 SAMSN1 GNAI1 FKBP10 HOXD13 MITF PTPRC LAMA3 WWC1 CSF2RB PXK TACSTD2 CXCL2 PHLDA2 CDH3 NNMT IKZF1 ADM CAV1 PTPRM WIPF1 PLOD2 PTGFRN TM4SF1 NMU DLC1 SRPX GIPC1 TIMP3 SLFN11 ID1 GOLM1 ST8SIA4 CD59 CHST11 N4BP2L1 PTK2 PALLD SQOR PTGR1 PIK3CG PCDH9 JCHAIN CAV2 MAP1B CD74 CYTIP FOXC1 CCDC28B IFITM3 NUP210 PLPP3 SATB1 FNDC3B GCSAM ITGA4 MNDA SASH3 RNASE2 CCN2 TUBB2A VIM GMFG TAF4B TMEM51 AP1M2 GAS1 STAP1 POU2AF1 SLC43A3 PDGFA MYO1C BLVRA RAB33A DKK1 ICA1 ESRP2 IL18 GPRC5C ME1 RAB11FIP5 SNX9 TUBB6 TFPI LMNA HSPB8 TMBIM1 CXCL1 VPREB3 CTSG MAP7 EPHA2 RCSD1 LAMB1 ALOX5AP MLLT11 PNPLA3 SERINC2 PIR ALDH5A1 SLPI CSK TCEAL4 XYLT1 FUCA2 SRPX2 SYTL2 PLLP HLA-DPB1 SEPTIN6 LGALS3BP ANXA2 GPX8 DYNLT3 CYBA AXL NPY CYSLTR1 FLT3 ICAM2 KCNK1 FERMT3 COL1A2 LGALS3 BDNF RASEF SCG2 SHROOM3 AASS TIFA TM6SF1 SPR TMEM98 RAB25 TRIP6 DEF6 MYLK P2RX5 MOB3A PLEKHA1 RGS16 PLPP2 RASGRP2 HLA-DMA NINJ2 PPP1R26 JUP RPS4Y1 CDKN2A SGCE LCP1 NCF2 RAI14 ASAP2 FBXO32 MEF2C POPDC3 CLEC2D HCST RTL8A GPR18 CD79B FTH1 LIMCH1 SH2D4A TWF1 TFAP2B MYO6 PREX1 VPREB1 ASPHD1 ADA TIMP1 NLGN4X CMTM4 MS4A1 BLK ATP8B4 BCAR3 RFTN1 IFIT1 MYO1F CEP15 CYFIP1 HES1 HSPA1A ANXA3 CHI3L2 SERTAD4 CDS1 DOCK11 RHOC IGFBP6 PLCG2 BEX4 NUPR1 TNFSF13B FAM20C FJX1 NECTIN3 HS3ST4 TCF4 ARHGAP15 TCEAL3 OAT ANXA4 F3 PLBD1 P2RY10 CDH2 PLEKHO1 RBM11 RUNX3 FAM241B PLAU MLF1 C3 TUBB3 AFAP1 COXFA4L3 FN1 MARCKS CTSB DSG2 E2F2 EDN1 LAIR1 CAPN2 IRF8 ITGB2 LOXL1 CAP2 SEMA3C BAG3 SERPINB5 IFI16 EMP2 SPN CCDC80 GULP1 STEAP1 RHOBTB3 CORO7 IL21R DDX3Y LYZ CRIP2 SOWAHC PMEPA1 CASP1 BCL2A1 LY75 AVPI1 CD79A WWC2 KLF5 HTATIP2 ID2 CRIM1 BTK GALNT11 VAMP8 PIM2 MGST2 TSC22D1 SRXN1 KRT7 TACC2 DCBLD2 NT5E IGFBP2 PRSS23 CTSV PLCL2 ENC1 TPM1 CTDSPL ATF5 EAF2 ADGRA3 SLA BCL11B NTN4 GLCCI1 IFI30 SIT1 TESPA1 POGLUT3 EPCAM DHX32 CD9 HLA-DQB1 EPS8 SLC16A4 TASL BLM CPE DUSP4 GTSF1 APP MYOF MAP4K1 FES DOCK10 TIPE2 PHLDA1 PLAT YES1 GRP DHRS3 TBC1D10C KRT81 HYI PVRIG RABGAP1L LAT2 LAMC1 KRT15 SH3D19 AHNAK UACA SIX4 IFTAP NR2F2 TSPAN33 ALDH1A3 SYK GPX7 ZNF711 ACTN1 GNG12 PPM1H PLEK ATP1B1 TNFAIP3 IL2RB ARHGAP30 ITGB5 BEND5 PTN LMO2 TNF SLAIN1 S100A2 PDE7A COL3A1 ANKRD1 CNN3 CFL2 DENND2D KRT80 ID4 GNA11 FOXQ1 TNC DOCK2 ADGRL2 FAT1 HMGN5 ZNF462 IGLL1 SUSD3 HTRA1 FZD6 SLC17A9 TCEAL9 GRAMD2B THAP10 TNFRSF12A YAP1 CXCL8 GNG11 THBS1 SMARCA1 NCKAP1 SH2D3C ERRFI1 HLA-DQA1 SLC38A5 IFI27 LAPTM4B RAB17 SPATS2L AGR2 ANXA5 SRGN HOOK1 PSMB9 CCL3 FNBP1 ANXA6 ITGAL RBM47 CD86 JUN RRAS CCR7 S100A13 SCML1 RGS1 LTB HPDL RHOD ELF3 S100A16 PPARG MYO1B MYBL1 AKR1C2 PON2 IFI6 SHTN1 DAPP1 ST6GALNAC2 CNTRL NECTIN2 MET FOSL1 LDOC1 HSPA1B SULF2 HCLS1 BAHCC1 EVI2B OSBPL1A KRT18 IRAG2 ELF1 LAPTM5 MYO1G SERPINE2 CD276 EMB CCND2 MBOAT2 TCEAL1 AMER2 MID1 ACSL5 MECOM ITGB1 PAM NQO1 IGF2BP2 TNFRSF11B CELF2 MGLL WIPI1 KLF4 PRKCZ RNASEH2B RHOH KRT19 TIMP2 CBFA2T3 AIF1 CST7 EFNA5 TGIF1 MLPH GYPC WWTR1 PRKAG2 PMP22 CORO1A PDGFC PTPRK LGMN MND1 TNNT1 C1S NR0B1 FHL2 NRIP1 DTX4 ESRP1 PDLIM1 WDFY4 TSPAN8 PLS3 CYTL1 FLNC RIN2 CD38 TSPAN4 NRN1 DSTN SPP1 LTBR S100A4 ENAH CDCP1 CALD1 NELL2 RHPN2 UGCG SSBP2 GPR183 ARL4C LST1 TMEM47 ARHGAP29 DDR1 AIM2 STAT5A ASPH TSPAN6 HACD1 FAM117A EFNA1 PRXL2A RBM38 ACAP1 MTCL1 NCF4 FLI1 C19orf33 COL4A1 RUBCNL CD44 LAMB2 FOS STK26 SPARC GATA6 DOCK8 VASN CLDN7 SERPINE1 LAMC2 ADIRF SERPINH1 MYB SLC43A1 GSTA4 STEAP2 JAKMIP2 COL4A5 NREP SDC1 COL4A2 ARID3A PROCR APOBEC3B VEGFC PHLDB2 TPBG SH3PXD2B BACE2 KLK1 NRROS ARMCX2 EMP1 TNFRSF21 ARHGAP45 KLHL6 CCN1 NUDT11 FMNL2 GAS6 PLK2 IRF4 PIMREG ALDH1A1 RAB39B FAM114A1 APBB1IP ADORA2B GNG7 C16orf54 AREG CD53 TLE1 EPSTI1 CD69 TMEM131L PNMA8A CTNNA1 CNKSR3 BATF P3H4 AHR NLRC3 LIMA1 TEAD4 PXDC1 BAMBI EGR1 GTF2IRD1 CAMSAP2 S100P UPP1 ST14 NCKAP1L HSPA2 ZNF22 IQGAP2 METRN CLDN1 RAC2 ADAM9 HEBP1 IGFLR1 VAV1 RILPL2 PXDN IL13RA1 ATP8B1 GDF15 POU3F2 KRTCAP3 AKAP12 LCN2 S100A14 DAB2 PAWR MAGED1 PLEK2 TOM1L1 CD70 IFITM2 RASAL3 CD300A CDH1 BCL9L TANC1 EFEMP1 TBC1D2 TRIM2 S100A6 MICALL2 AKR1C1 SOX9 TCL1A SERPINB1 HDGFL3 CTSS CRYAB TSPAN1 PROSER2 NLRC5 PRRG1 BLVRB NIBAN2 GPX2 TGFBI SFN TUBB2B ITPR1 SCARB2 LPXN LOX TNFAIP8 QPCT MATN2 CKAP4 TMC4 RAB13 IGFBP3 PERP PPIC PINK1 MEST EVI2A SPOCK1 FSTL1 GALNT3 AKNA BMP4 PRKCB TPST1 LY86 ARHGAP4 SDC4 TGFB1I1 NFIB CD151 DSP EBF1 RGS20 PTPN7 LYL1 ARMH1 FBXO43 AEBP1 TJP1 CD3D SNX7 CYFIP2 C1R TESC CTSL STARD10 RASSF2 CST6 CD55 SDC2 CTHRC1 CTBP2 TRIM22 ATP9A DUSP23 P4HA2 GPR65 AGRN PDP1 ANXA1 GIMAP2 CD48 TLCD1 LEF1 TENM2 TNFRSF17 KDELR3 BLNK TMSB15A ABCC3 MDK RAB31 RNF128 TPD52L1 PARVA FERMT2 TMEM45A ARHGDIB CDC42BPB LCP2 MEX3A MGST1 SACK1H COL8A1
